Paper: PMC13771255
Gene lists read by software from the paper's tables and supplementary files (Rummagene). Names were converted to human gene symbols, whatever the organism studied; row order is not kept.

Column: SupplementaryFile1.docx-0-Antigen
Genes (5): FCGR3B, CD177, CCR3, EPX, PTPRC

Column: SupplementaryFile2.xlsx-Exploratory_candidates-Gene_name
Genes (10): EPX, PRG3, CD177, HBA1, HBB, ALOX15, PRG2, H1-5, CLC, HBD

Column: SupplementaryFile2.xlsx-Missing_values-Unnamed_2
Genes (319): AP5S1, DGKB, TMF1, TBC1D17, SLC40A1, MARF1, TRPT1, COX15, LIPA, GRPEL1, DENND1A, CENPP, SMG5, CRYZL1, MTMR1, STEAP3, HACL1, PAM, SBNO1, DPY19L3, METTL3, CD74, GNB4, MRPL3, PCYT1A, HSD17B10, SLC36A1, RIPOR1, MPC2, HYCC2, C4BPA, POGZ, ALYREF, MTCL2, WIPI1, MRPS23, HDAC6, SIGLEC7, GPR108, CHD3, PRPS1, GOLGB1, APOB, TARBP1, NUDT15, ITGA6, BLOC1S4, BPIFB1, AKAP8L, CCNL2, CD151, BST2, IL1R1, UBL5, CPSF7, CORO2A, MAP3K11, SARAF, RABGGTB, ABHD4, DBR1, MIB1, METTL21A, ENOSF1, PSMB5, IMPACT, ACTN2, UBAP1, KRT38, KRT85, NFIB, WDR59, PIGK, DHRS11, TUT7, KRT7, TBCK, CSF2RB, NLN, KRT83, SIPA1L1, BMX, LOXHD1, PHACTR2, SPRYD3, CDC23, KAT2B, BORCS7, ALDH3A2, DCTD, CAST, NTPCR, F8, HAUS5, PUS1, ABHD13, IRAK4, TMEM101, HYAL3, CERK, NDUFA11, NCBP2, SLC66A2, COX7A2L, ATP9B, NR3C2, SIGLEC5, KRT75, POT1, SMIM20, LORICRIN, LCN1, KRT15, DMXL2, GOLM2, UAP1L1, ADO, SMG6, MCRS1, FSCN1, RIPK3, APOE, TUBGCP5, VPS26C, KRT86, TOP3B, REPS1, SLC4A1AP, SLC66A3, PDCD7, BANF1, FBXL18, ACAD10, CA2, KCNQ1, ARRB1, CPSF1, SNRK, POLD1, STK11IP, CC2D1A, KLHL8, NSMCE2, RALGAPB, EHHADH, TNFSF13, TGM3, CLIC5, DHX35, COQ8A, ABCD1, IQSEC1, IL36R, PTEN, KYAT1, NUBP2, GPHN, PCID2, SCRN3, ADAM17, SPNS3, NAIP, SLC9D1, PRKD3, KYAT3, S100A7, ZNF638, CUL7, SARS2, SLC41A2, TMBIM6, XIAP, TMEM184B, KHNYN, NDUFA2, FERMT2, CAB39L, HDAC3, HS3ST6, SELENBP1, NIF3L1, UBP1, HACE1, MMS19, LRMDA, SPG21, CXXC1, DDX55, STK32C, SLC30A6, PTPN18, UBR5, HNRNPA0, RAD1, TBCE, SHOC2, CYRIA, TSLIG3C, ZFR, ARAF, RAB5B, HNRNPAB, IPO4, PANK2, MTMR3, VPS51, VWA8, SLC38A7, POU2F1, CDAN1, GK5, PTGR2, NUP43, RUBCNL, NAP1L1, EMD, CEACAM21, SERPING1, IAH1, TRNT1, TRIM24, SMAD2, KIF21B, MAPRE3, SORT1, SH2D3C, HGF, NDUFAF7, KRT36, HSPH1, LAMTOR1, H2BC18, RAB5A, TEX264, ARHGEF7, PRF1, MEN1, SLC39A11, ZYG11B, ACACA, TBC1D14, SLC2A1, CCRL2, MYL6B, NUP37, ZC3H11A, CES2, NELFCD, RINL, NFS1, LETM1, ZDHHC6, ITPR1, FCHO2, GRIPAP1, KRT4, TMEM218, ELP2, NSUN2, BAZ1B, TMEM50B, UBE2F, FYCO1, SLC39A1, NEMF, BORCS8, CPSF3, CHORDC1, PLEKHM2, DMKN, CDK9, ANKZF1, ARID4B, SFN, MED12, SMC2, CARD8, STX8, AFMID, HCST, SLC35C1, NOCT, GSTM3, RPL36AL, PIN1, PI4K2A, COMMD10, GPHRB, KCTD10, AKTIP, TMX2, C1QBP, NCDN, TRAF2, HERC3, MED23, DPM3, FCHSD1, AREL1, YY1, TESC, SCARB2, PPP2CB, SLC38A12, KRT6C, SNW1, ATG2A, LSS, ITIH4, EIF2B4, RETREG2, FLNB, DNMT3A, PSMB3, TBC1D8B, NECAP1, TTPAL, KIDINS220, RRAS2
